Source: Rummagene, which extracts columns of genes from supplementary tables. Genes are given as human symbols even where the study used another organism, and not in the table's order.

Genes (52): MCL1, MTX1, CYC1, APOL2, VPS13D, ARMCX3, OCIAD1, NDUFB10, AK2, MFN1, TDRKH, GDAP1, ATAD3A, TOMM70, SCCPDH, BCL2L13, CHCHD3, ARMC10, SAMM50, MARCHF5, VPS13A, MAVS, CPT1A, ACSL1, RAB24, HK1, AIFM1, GK, MFN2, MBLAC2, MTARC1, OPA1, MTARC2, EXD2, CANX, NME3, RHOT2, AKAP1, FUNDC2, CYB5R3, SLC25A46, DNAJC11, CKMT1A, ATAD1, NDUFA8, RHOT1, SYNJ2BP, PTRH2, TMX1, NDUFB6, MFF, VDAC1
Column: 41467_2023_36298_MOESM4_ESM.xlsx-Overlap_with_Known_MAM_datasets-Proteins_overlapping_with_known_MAM_datasets
Caption: using tandem mass tags (TMT) (Fig. 4a, b, Supplementary Fig. 4a–f, and Supplementary Dataset **1**)  Supplementary Dataset 1

Genes (74): ERLIN1, YKT6, SOAT1, FUNDC2, SUCO, WFS1, RFT1, ABCD3, CISD1, CHP1, VEZT, TOR1AIP1, PPP1R15B, MBOAT7, ITGB1, PRR11, PEX13, MAVS, RAP2C, ALDH3A2, ERLIN2, TMEM209, SLC35E1, ACBD5, MMGT1, TMEM201, RABL3, ARMCX3, CAMLG, PTPN1, FNDC3A, DGKE, STIM1, CISD2, MAN1A1, ABCA3, CDC23, LEMD3, MTFR1, TDRKH, PEX14, MTCH1, PKMYT1, PGRMC1, NEK4, GK5, MIGA1, EMD, AKAP1, NDC1, PKD2, C1QBP, EXD2, SCD, OCIAD1, REEP5, LBR, BAX, EPHX1, CHEK1, STX5, MTARC1, CLCC1, MTARC2, SLC25A1, POM121C, VKORC1L1, ANKLE2, RHOT2, PARP16, DHCR7, RNF5, BCAP31, RTN3
Column: 41467_2023_36298_MOESM4_ESM.xlsx-Overlap_with_Known_MAM_datasets-Unnamed_1
Caption: using tandem mass tags (TMT) (Fig. 4a, b, Supplementary Fig. 4a–f, and Supplementary Dataset **1**)  Supplementary Dataset 1

Genes (91): EMD, RNF5, CDK5RAP3, CKAP4, CCDC47, TOMM20, PKMYT1, SC5D, CISD1, TMEM109, FUNDC2, NAP1L4, POR, FKBP8, SAR1A, SEC61B, SMIM19, VAPA, VANGL2, AGPAT1, JPH1, PRAF2, SSR1, HMOX2, UBE2J1, GDAP1, TMEM214, RAB1A, STX5, LPGAT1, SLC27A4, RPS7, SAR1B, TRIM4, MMGT1, FAF2, CYB5R3, UBXN4, DDRGK1, VEZT, BAX, PDIA6, LRRC59, ATP6AP2, SPCS2, TMEM230, EMC7, FRAS1, EXD2, EMC6, PGRMC2, TMX1, C6orf47, SEC63, USE1, ALDH3A2, TDRKH, STT3B, DHRS7, VMA21, RABL3, ORMDL2, OCIAD1, PIGU, ARL6IP5, ATP2A2, DHCR7, CLCC1, PTRH2, CISD2, TMEM9B, ALG9, TMPO, SOAT1, CHCHD2, PGRMC1, TEX264, TP53I11, ZDHHC5, C2CD2L, TBL2, HM13, SEC22B, MAVS, DNAJC1, LNPK, ITGB1, NDC1, LBR, SRPRB, VAPB
Column: 41467_2023_36298_MOESM4_ESM.xlsx-Overlap_with_Known_MAM_datasets-Unnamed_2
Caption: using tandem mass tags (TMT) (Fig. 4a, b, Supplementary Fig. 4a–f, and Supplementary Dataset **1**)  Supplementary Dataset 1

Genes (20): CTSV, USP13, AMFR, DNAJB14, USP21, DAB2, SERINC3, TMTC3, FAF2, DNAJB12, CTSB, ATF6, CSNK1D, ARRB2, CTSC, TMUB2, GBA1, PPP1R15B, UBAC2, UBE2J2
Column: 41467_2023_36298_MOESM4_ESM.xlsx-Categorization_of_proteins-Cellular_location_functional_categorization_of_proteins
Caption: using tandem mass tags (TMT) (Fig. 4a, b, Supplementary Fig. 4a–f, and Supplementary Dataset **1**)  Supplementary Dataset 1

Genes (22): GBA1, PMVK, PTDSS1, ELOVL7, FDFT1, FAR1, ACOT9, ESRRA, ACAD11, HEXB, CTSA, HEXA, PPT2, GLB1, SQLE, PIP4K2A, GK, NEU3, CPNE3, GLA, HMGCR, DECR1
Column: 41467_2023_36298_MOESM4_ESM.xlsx-Categorization_of_proteins-Unnamed_1
Caption: using tandem mass tags (TMT) (Fig. 4a, b, Supplementary Fig. 4a–f, and Supplementary Dataset **1**)  Supplementary Dataset 1

Genes (49): PIP4K2A, ELOVL7, PRDX3, SPR, HPRT1, SCARB1, NUP210, PRDX1, ALDOC, PRKCA, ALDH1L2, DECR1, GK, GLB1, CNOT12, COXFA4, HEXB, PPT2, HMGCR, RPL38, HEXA, OAT, PMVK, SARM1, VIM, DNASE2, MYEF2, ACAD11, GGH, PATL1, DNM1L, INPP5B, AAAS, NEU3, AK3, SLC11A2, ZC3HAV1, HK1, GLS, CPNE3, ACOT9, NUS1, FAR1, APOBEC3B, PTDSS1, EIF4ENIF1, GMPS, NDC1, NNT
Column: 41467_2023_36298_MOESM4_ESM.xlsx-Categorization_of_proteins-Unnamed_2
Caption: using tandem mass tags (TMT) (Fig. 4a, b, Supplementary Fig. 4a–f, and Supplementary Dataset **1**)  Supplementary Dataset 1

Genes (18): ATF6, FAR1, AMFR, SREBF2, SREBF1, NUS1, FDFT1, HEXB, HMGCR, PMVK, BRCA1, SQLE, RDH10, PTDSS1, NPC2, SCARB1, ELOVL7, GBA1
Column: 41467_2023_36298_MOESM4_ESM.xlsx-Categorization_of_proteins-Unnamed_3
Caption: using tandem mass tags (TMT) (Fig. 4a, b, Supplementary Fig. 4a–f, and Supplementary Dataset **1**)  Supplementary Dataset 1

Genes (550): NDUFB6, PFDN2, CCDC51, MRPL16, HARS2, TIMM17B, PYCR1, MRPL4, ACSL6, HADHA, RPS3, MRPS9, PEMT, SLC25A19, POLRMT, DAP3, OXA1L, PI4KB, BID, HSP90AA1, SACS, RPS6KB1, NDUFA10, ACAD9, MRPL1, PDK1, USP15, KGD4, NDUFA6, AGPAT5, FAM162A, DARS2, CHCHD2, MRPL57, CBR4, DNAJC19, AK2, PARK7, SLC25A4, ABCE1, ACSL1, MTCH2, NDUFC2, NDUFA5, BNIP1, DHFR, NDUFS2, ATP5F1B, NDUFB5, PRKACA, ACSL4, IDH3B, NDUFA3, MRPS18A, HADHB, TMEM70, SECISBP2, ACBD3, YARS2, SURF1, MRPL39, NDUFA7, CYB5R3, NSUN4, NDUFB9, PDHA1, BCS1L, HSDL1, NDUFAF1, COX6B1, VDAC1, COX7A2L, NDUFS3, ATP5MG, DHODH, SFXN5, GLUD1, NDUFB3, ABCB7, CLUH, ACSF3, ACADS, DHX36, NDUFV1, TMX2, SUCLG1, DBT, ALDH18A1, TOMM40L, TOMM22, PGRMC1, MRPL41, NAXE, DDX3X, PPIF, APOO, PRKCD, NIT1, PARG, MRPS27, TIMM8A, VAT1, ECI2, MFF, COX4I1, NDUFB11, FKBP8, MTARC2, CASP8AP2, COX5B, CPS1, LONP1, OAT, OGDH, UQCRC2, TFB1M, SRC, VDAC3, RHBDD1, FBXO7, NDUFA13, TYMS, PMPCA, CYRIB, FKBP4, TAMM41, TP53, CLPB, CKMT1A, ATP7B, SUPV3L1, GRSF1, NLRX1, ATP5F1C, SLC27A3, GPD2, PHB2, COX15, CYB5B, TIMM23, DLD, MT-ND1, SOD2, EXOG, PCK2, MRPL3, AK4, ABCG2, MCL1, UQCRFS1, NDUFS4, BCL2L2, FECH, MICOS10, SARS2, MDH2, TTC19, ACAT1, FASTKD4, BCLAF3, NDUFB4, ATP5PB, NDUFS6, RAB32, AASS, ATP5PO, NENF, MGME1, MGARP, MSTO1, SSBP1, MTFR2, SLC25A6, DEGS1, LACTB2, ATAD3B, ACOT13, AK3, DNA2, COX11, CFAP410, L2HGDH, MRPL19, YME1L1, CMC2, DNM1L, CPT1A, PTDSS1, SFXN1, SIRT5, PGS1, PDZD8, AHCYL1, NDUFB10, MCCC2, DIP2A, NOA1, MRPS7, FOXRED1, PUS10, GPX4, NTHL1, TRAP1, AGK, PPP6C, NDUFAF3, MRPL35, SLC25A5, ACSL3, COQ8B, CHPF, PTCD3, DCTPP1, COX7A2, AIFM1, MRPS15, MRPL9, PRDX5, SLC25A13, BCAP31, MPG, FADS1, CLPP, PITRM1, MMAB, ALDH7A1, SLC25A24, METTL17, TIMM44, URI1, VPS13A, HK2, GRAMD4, ACOT7, ABCB8, CPT2, TIMMDC1, TMEM11, MRPL38, RAB11FIP5, RNF185, GTPBP3, LRPPRC, MTARC1, ABCB10, PGAM5, PISD, DIABLO, FASTKD3, GLUL, CLIC4, AARS2, MRPL47, MRPS34, MTHFD1L, MRPS26, NDUFA12, ATP5F1A, LARS2, ATP5MJ, TWNK, MT-CO2, ACO2, MRPS5, TFAM, CLCC1, DNAJC11, NDUFA2, STX17, HADH, CDK1, RAF1, MRPL48, OGT, MT-ND6, TOMM34, UQCRC1, COASY, UQCC1, TMEM126A, FASTK, COA3, MFN2, MRPS30, MRPL2, APOOL, RAB5IF, SYNJ2BP, TOMM40, RAD51, RDH13, NDUFS8, MRPS11, CLPX, FLVCR1, VDAC2, GLS, NDUFV2, AFG3L2, COX5A, VPS13C, TDRD7, SHC1, DNAJA3, MRPS23, ATP5F1D, DDX1, MRPL40, ATP5F1E, MTCH1, MRPL58, HOOK1, HSPD1, IMMT, WWOX, AKAP1, C1QBP, SLC25A10, ATP5IF1, OSGEPL1, FAHD1, IARS2, TUFM, SLC25A11, TARS2, UQCR10, LIG3, UQCRQ, GPAM, CYP2U1, IDH3A, SFXN4, SLC25A1, FDXR, SDHC, MICU2, NDUFAF4, DDX21, SPNS1, MBOAT7, FEN1, PIN4, PDF, HTRA2, GLOD4, SPG7, DDAH2, ATAD3A, BCL2L11, NDUFB8, SLC25A22, SLC11A2, MRPL10, CHCHD3, GDAP1, GLDC, ABCB6, SOD1, SLC35F6, POLDIP2, C10orf88, STOML2, VWA8, PPP1CC, TOP3A, RMDN3, VRK2, FASTKD5, FLAD1, REEP1, ANKZF1, ATP5PD, MRPS22, NRP1, MRPS10, GSTP1, TIGAR, NDUFA8, MFN1, MTOR, APEX1, PPOX, MRPL15, PMPCB, KDM5A, GHITM, ACAD11, ATP5ME, PI4K2A, DYNLL1, GK, SAMM50, ACADVL, BCKDK, NNT, DLST, HCCS, MRPL13, MRPS16, SCP2, AGTPBP1, SARM1, CS, NDUFS7, PTCD1, PYCR2, MRPL37, MRPL24, BCKDHA, GOT2, RHOT1, CIAPIN1, KARS1, SYNE2, NIPSNAP2, ANK2, MRPL55, CISD2, GFM2, SFXN2, AKAP10, SUCLA2, GFM1, TRMT10C, ECH1, ACOT9, ABHD6, XPNPEP3, EXD2, TSPO, PTRH2, MRPL22, RHOT2, CHDH, RNASEL, DNAJA1, FASTKD2, COQ8A, NSUN2, MIGA1, SLC25A12, TOMM70, MAVS, PTDSS2, NDUFV3, XRCC3, MIPEP, ALDH5A1, PNPT1, HAX1, HSPA9, TMEM65, TOMM6, DLAT, RPUSD3, ECI1, ABL1, CYC1, CISD1, COX7C, SLIRP, RAP1GDS1, CHCHD6, HAT1, ALDH2, RAD51C, COPB1, PRKCA, MTX1, MRPS33, MRPL45, ARMCX3, TDRKH, ELAC2, RNF5, IBA57, SLC25A15, SHMT2, NDUFS1, MIB1, PRDX3, WDR81, MRPL27, SDHA, MIEF1, PDHX, TOMM20, SH3GLB1, SLC25A46, MUL1, ERAL1, ARMC1, MTFR1, NDUFA11, HSPE1, MRPL43, ATP5MC2, TSFM, HAGH, MRPL53, MRPL11, SLC25A3, NDUFA9, BAX, ATP5MK, OPA1, MRPL44, TIMM50, MAP1S, NDUFAF2, ATPAF2, UBA1, ALDH1L2, ATAD1, FIBP, IDH2, DECR1, TMEM41B, ECSIT, BAK1, SLC25A20, SLC25A52, YRDC, SUCLG2, LETM1, PDHB, AFG2A, ARL2, COXFA4, ETFDH, TMEM14C, UQCRB, MRM3, STK11, MRPL54, NME4, CPOX, VAPB, MTPAP, SDHB, SELENOO, DDX28, SCO2, HK1, SLC25A40, MARCHF5, PHB1, ADSS2, BCL2L13, SLC44A1
Column: 41467_2023_36298_MOESM4_ESM.xlsx-Categorization_of_proteins-Unnamed_4
Caption: using tandem mass tags (TMT) (Fig. 4a, b, Supplementary Fig. 4a–f, and Supplementary Dataset **1**)  Supplementary Dataset 1

Genes (239): TMEM43, CLTC, TBL2, FKBP8, SC5D, CHP1, CANX, ANKLE2, FUNDC2, STT3B, HMOX2, REEP5, TOMM70, LPGAT1, DHCR7, RFT1, MAN1A1, MMGT1, POR, AK2, SEC63, ARMC10, SAMM50, TMEM230, CKAP4, HM13, CKMT1A, DNAJC1, PDIA4, LEMD3, ERLIN1, TMEM9B, GK5, DGKE, TMEM201, NBAS, SEC24D, NSDHL, ACBD5, VDAC1, USP33, EEF1D, ATAD3A, TMX1, PARP16, TP53I11, UBE2J1, NDUFA8, ERLIN2, EEF1B2, MFF, ERP44, POM121C, C6orf47, HSP90B1, ITPR2, FKBP10, SLC25A1, WFS1, JPH1, AIMP1, NME3, TMPO, C1QBP, RTN1, ATL2, FRAS1, SLC25A46, SEC13, PEX13, VPS13D, EXD2, MTDH, RHOT2, SPCS2, SEC31A, SOAT1, TOR1AIP2, FAF2, PRR11, ABCD3, ALG9, ESYT1, ATAD1, FNDC3A, DDRGK1, FNDC3B, LNPK, NDUFB10, RTN3, NDC1, MFN2, SAR1B, SUCO, SYNJ2BP, CDKAL1, PDIA6, YKT6, OSBPL8, NCSTN, VEZT, TRIM4, ACSL1, PTRH2, TOR1AIP1, ABCA3, GK, MIGA1, OCIAD1, ATP2A2, ALDH3A2, MCL1, PIGU, SLC35E1, CLCC1, AIFM1, CAMLG, NDUFB6, CNBP, PKD2, ARL6IP5, CPD, APOL2, RAB1A, GDAP1, SEC61B, CHCHD3, HSD17B12, STX5, LRRC59, ORMDL2, LBR, TDRKH, MARCHF5, EMC7, SCD, ANXA7, CDC23, AGPAT1, COMT, TMEM214, ARID1B, RPS7, JUND, VMA21, EPHX1, NPLOC4, DNAJC11, PRAF2, LAMP2, DLG1, MTCH1, MCM10, ITPR3, BCL2L13, CYC1, RPS3A, MTARC2, PRDX4, RNF5, CYB5R3, KTN1, BCAP31, MBLAC2, SCCPDH, ATP6AP2, UBXN4, CHCHD2, TOMM20, MTX1, USE1, VCP, PGRMC2, SMIM19, RAP2C, HNRNPR, SEC24C, NOTCH2, DHRS7, VKORC1L1, SRPRB, EMC6, PKMYT1, MTFR1, HMGCR, CCDC47, NPC1, MTARC1, SEC23B, SLC27A4, CHEK1, CISD2, PPP1R15B, ARMCX3, MFN1, SACM1L, CISD1, SYNCRIP, SAR1A, OPA1, VANGL2, EMD, USO1, STAU1, NEK4, JAGN1, MAVS, P4HB, RHOT1, VAPB, RABL3, HK1, SEC22B, VPS13A, TMEM109, RAB24, BAX, CPT1A, STIM1, NAP1L4, ITGB1, COPE, CDK5RAP3, PTPN1, VAPA, PEX14, EEF1G, PGRMC1, SRPK1, MBOAT7, SEC23A, C2CD2L, ERP29, HLA-C, TEX264, AKAP1, TMEM209, ZDHHC5, SSR1
Column: 41467_2023_36298_MOESM7_ESM.xlsx-Figure_4c-Unnamed_1

Genes (54): DNASE2, DECR1, B4GALT4, NDC1, TUSC3, SCN4B, GNS, GALNS, METAP2, CTSC, NFKB2, PRRG1, SQLE, ANXA6, COL18A1, DAB2, HID1, ANXA4, USP13, HMGCR, SQSTM1, SLC7A3, F2, RBM26, SEMA6A, TBC1D8B, FAR1, FAF2, SIPA1L2, TMUB2, TRIM56, GBA1, VTN, GLB1, SPRY2, BCORL1, ESRRG, OAT, PPT2, B2M, ANXA11, DDR2, GK, ACAD11, LSM14A, LAMA5, HLA-B, GTF2F1, TMX2, MFGE8, SLC16A2, FDFT1, UBAC2, PCF11
Column: 41467_2023_36298_MOESM7_ESM.xlsx-Supplementary_Figure_4c-Node_Table

Paper: PMC9902492
